Paper: PMC10275758
Gene lists read by software from the paper's tables and supplementary files (Rummagene). Names were converted to human gene symbols, whatever the organism studied; row order is not kept.

Column: 43587_2023_421_MOESM3_ESM.xlsx-Suppl_Table_5-Official_Symbol; 43587_2023_421_MOESM4_ESM.xlsx-RawData_NS_IMM-Unnamed_1; 43587_2023_421_MOESM4_ESM.xlsx-NormalizedData-POS_A
Caption: outbreaks (nursing home A), the first infection was documented in the dementia ward on **1**  Supplementary Tables 1–6
Genes (573): CASP2, CISH, CFB, PDCD1LG2, POLR1B, IFNL1, CXCR4, POU2F2, ARG1, IL32, CCL13, CASP10, CCL24, PPIA, BID, TGFBI, IL21, NFKB1, ILF3, MIF, ATG5, CD3D, IRAK3, CD36, CD1A, TNFSF11, CCL16, IL4R, NFATC1, BATF, TGFB1, IL10RA, HLA-DRB3, CCRL2, IL6R, CLU, NOD1, IL22, C1R, TYK2, IL15, CD44, HAMP, IRF1, SLAMF6, MASP1, HLA-DPA1, TUBB, C1QB, IL1RAP, CD55, NFKBIA, C8B, PLAU, CEACAM1, MYD88, PSMD7, SLAMF1, CD2, IL23A, MX1, ITGA6, IFNAR1, NOTCH1, FCER1G, ENTPD1, CCL18, FCGR2A, GATA3, MS4A1, PAX5, GZMA, CD5, ABL1, IL7R, CD24, TNFRSF13B, ELP1, GZMK, CSF1, CD247, IKZF1, IFNL2, TNFSF13B, C4BPA, TLR7, TNFSF10, SYK, ALAS1, IL3, CR2, TNFSF4, C1S, TLR5, LGALS3, ZAP70, CCL3, CXCL2, CD244, KCNJ2, LCP2, IGF2R, CLEC5A, CEACAM6, CCL5, KLRF2, IL5, IL2RG, CX3CR1, CXCR2, EEF1G, CXCL12, FAS, ICAM5, CFP, BCAP31, CXCL8, PRKCD, JAK1, B2M, NT5E, TNFRSF9, TNFAIP6, TNFSF15, CSF1R, CIITA, IRF3, LILRA5, CD27, TBX21, CD53, TGFBR1, IL18, LILRB2, DEFB1, TIGIT, CEBPB, ZEB1, CD1D, PLA2G2A, PSMB9, AIRE, STAT5B, CSF2, CD74, LILRA3, IFIT2, CD160, TICAM1, IL18R1, NCR1, CCL15, IFNG, CCL20, IL13, CCL2, SMAD5, FCER1A, NOS2, OAZ1, JAK2, FKBP5, IL10, CD79B, KLRG2, LCK, TNFRSF1B, CD274, IL11RA, RORC, RUNX1, BAX, TNFAIP3, IL12A, CLEC6A, SKI, IL1R2, KLRF1, IDO1, CD22, MAPKAPK2, PSMB7, CCL19, ABCB1, IL12B, TRAF4, LAIR1, IL17A, HPRT1, PTPN2, XCL1, ATG16L1, CXCL11, SERPING1, BTLA, IL27, HLA-C, NFKBIZ, MBP, NFATC2, MRC1, IFNB1, CXCL10, S100A8, CD7, HLA-DMB, CCL7, KLRB1, IL1R1, TCF7, XCR1, LTA, TNFSF12, GUSB, TNF, ARG2, CFH, ITGB2, HFE, EGR1, PML, IRAK2, CCR5, SLAMF7, FYN, IL7, KLRC3, LILRA2, NCAM1, HAVCR2, ICAM1, IL33R, IL2RB, TLR3, IL22RA2, IL19, TLR1, IL1RN, KIR3DL1, TRAF5, TRAF3, CTSC, HLA-DRB1, C2, MALT1, ATG7, TCF4, IRF7, RELB, PPARG, LITAF, PRF1, IL12RB1, TRAF1, VCAM1, IFITM1, IFI35, LILRB1, IKZF2, RELA, CASP8, KLRK1, LEF1, TAPBP, RAF1, C3, CRADD, MAPK11, LTBR, BCL10, IL17B, TNFRSF13C, POLR1G, ARHGDIB, HLA-DOB, PSMB10, HRAS, SPP1, NFIL3, CCR7, CX3CL1, GP1BB, CD9, CD14, STAT1, CXCL13, RTRAF, GNLY, CD209, CCR8, IFIH1, S1PR1, CCR10, MAP4K2, CD70, NLRP3, PSMC2, IL16, CTNNB1, STAT2, DEFB103A, C1QBP, MARCO, TNFRSF4, EDNRB, MSR1, PECAM1, MAPK14, THY1, TNFSF8, CUL9, ITGAL, XBP1, FN1, IL1B, CXCR3, ICAM4, ITGA5, CCR2, G6PD, CCL26, ICAM2, CARD9, CCL23, ATM, CCND3, CD163, CMKLR1, PSMB5, CCR1, TIRAP, STAT6, TNFRSF17, SOCS3, TAP2, CD19, HLA-DRA, CTSS, CLEC4A, STAT3, PTAFR, C8G, EGR2, CCR6, IL17F, CCL22, ITGAM, IL13RA1, PIGR, LAMP3, APP, S100A9, SLC2A1, CXCL1, CD81, B3GAT1, CD276, CD99, CD4, ITLN2, GAPDH, TRAF6, KLRD1, CXCR1, TAP1, PRDM1, CD83, MASP2, MAF, PDCD2, PLAUR, IL18RAP, C1QA, KLRC4, HLA-DPB1, CR1, C5, RPL19, TNFRSF11A, ATG10, BATF3, IL1A, IFNAR2, BTK, TLR8, BCL2, FOXP3, FADD, TOLLIP, ICOSLG, DUSP4, NFATC3, PLAAT4, CHUK, SELL, STAT4, TRAF2, C7, CD48, GPI, CD46, LIF, PPBP, CD59, LTB4R, CD40, ITLN1, TLR2, LILRA1, IKBKE, TNFRSF10C, KLRC1, TFRC, IFNGR1, TBK1, CD164, IL6, PSMB8, HLA-DQB1, LILRA6, PTPN6, SMAD3, HLA-DQA1, ITGA2B, IRAK1, KIT, HLA-A, CAMP, ZBTB16, KLRG1, IRF5, IL23R, LILRA4, VTN, KIR3DL3, CDH5, DPP4, LTF, ITGAE, CD40LG, NFKB2, TAL1, CFD, CLEC4E, PDGFRB, PDGFB, CXCL9, MAP4K4, CSF2RB, PTPN22, IL2, CD3E, CD28, DEFB103B, IRF4, IL2RA, SRC, SELE, IKBKB, SH2D1A, BCL6, KIR3DL2, HLA-DMA, MUC1, SDHA, PYCARD, TBP, CCL11, JAK3, RAG2, ATG12, MBL2, UBE2L3, NCF4, IFNA2, IL4, C6, LILRB5, BCL2L11, CD96, CDKN1A, IL26, LILRB3, MCL1, GFI1, CD79A, IKZF3, C8A, CTSG, ITGAX, CXCR6, ABCF1, GZMB, SIGIRR, C9, AICDA, IKBKG, GBP1, IL36R, TNFRSF8, PTGS2, EBI3, CFI, CD86, FCGR2B, LILRB4, CYBB, EOMES, GPR183, TLR9, CD8A, PLA2G2E, FCAR, CSF3R, CD6, BST2, CLEC7A, TAGAP, IL20, CD34, BST1, IFI16, CD80, TLR4, BLNK, STING1, PDCD1, RAG1, GBP5, CCL8, PTGER4, LAG3, CD8B, SELPLG, CASP3, STAT5A, MAPK1, CD58, KLRC2, NOTCH2, ITGA4, TGFBR2, MR1, ITGB1, BCL3, IRF8, LTB4R2, ETS1, MME, IL9, IRAK4, DEFB4A, ICOS, IL6ST, AHR, POLR2A, ICAM3, PTK2, CASP1, NOD2, HLA-B, SOCS1, TP53, IL21R, CD82, FCGRT, LY96, MAP4K1, ADA, TNFRSF14, CEACAM8, IRGM, CCL4

Column: 43587_2023_421_MOESM3_ESM.xlsx-Suppl_Table_5-Gene
Caption: outbreaks (nursing home A), the first infection was documented in the dementia ward on **1**  Supplementary Tables 1–6
Genes (558): HLA-DQA1, ZBTB16, IFNGR1, VTN, BATF3, CD24, KIR3DL3, IL4R, DPP4, KLRF2, CLEC6A, MALT1, TNFRSF1B, IL2RB, CEACAM8, CCL13, CCR7, IL12RB1, ICAM3, CD96, IFNAR1, ICAM2, MX1, CXCL11, CCL24, CD164, CCL15, BCL2L11, TGFB1, LAIR1, S100A9, MBP, STAT5A, IL1RN, IRF4, KIR3DL2, LILRA6, DUSP4, CD58, CXCL8, NFATC3, CCL22, S1PR1, IKZF1, RAF1, SLC2A1, IFNB1, MAP4K4, HLA-DMB, FN1, CD8B, NOD1, GZMB, IL12B, TNFAIP3, CXCL12, CD27, ITLN1, CD34, CD163, LILRA2, IL22, C1QA, PSMB8, CX3CR1, IL5, TRAF1, POLR1G, BCL3, KLRK1, CEACAM6, JAK3, BAX, PPBP, MUC1, DEFB103A, CCL16, CCRL2, IL16, TLR3, PECAM1, STAT5B, HLA-A, HLA-DPA1, C8G, CCL11, LY96, CCL26, TAL1, HLA-DOB, IFI35, CCL19, CTSC, CMKLR1, STING1, TRAF6, CD274, BLNK, IRF8, ATG16L1, IL7R, CD70, STAT4, PRF1, SELE, LILRB4, HFE, IFIH1, IL15, TGFBR1, CD244, IL36R, MRC1, ITGA2B, PTAFR, LILRB2, TNFSF15, LILRB1, CD79A, TAPBP, IL1R2, HLA-DMA, CD79B, CD28, B2M, LAG3, GZMK, KLRG1, IL10RA, TNFSF8, TGFBR2, CCL2, IFITM1, IL19, ITGA6, IL1B, JAK2, C7, ARHGDIB, SKI, CD2, LILRB5, NFKB2, IL2RA, TNFSF4, ATG5, PSMB5, ILF3, CCL18, CD5, SLAMF1, PTGS2, CASP1, PLAU, CD8A, IRAK2, FCGR2B, IL17B, C4BPA, PRDM1, TAP2, SYK, CRADD, C1QB, IL26, GNLY, VCAM1, IL9, ATG7, NOS2, IL22RA2, FKBP5, CD14, LILRA4, DEFB103B, CFH, CD53, CTSG, SLAMF7, TYK2, NCAM1, HLA-DRB3, HLA-DPB1, HAVCR2, RAG2, ZEB1, ITGB1, LAMP3, IL23A, ITGAE, CD48, TP53, MSR1, IL2, MAPK11, CD3E, TOLLIP, CXCR6, SH2D1A, TLR2, CCL20, C8B, CD247, IL11RA, LIF, TNFRSF8, TBK1, CD1A, PYCARD, STAT3, LEF1, IGF2R, IKZF3, TNFRSF13C, IL21R, MAPKAPK2, POU2F2, LILRA5, CSF1, SIGIRR, NOTCH2, KLRD1, IKZF2, NOTCH1, CD83, CD99, IFNG, CISH, LTA, CSF2RB, CD40LG, CXCL2, IRAK3, CDKN1A, KLRB1, CSF1R, KCNJ2, CCR1, IL18R1, ITGAM, HLA-B, ADA, IRF5, C8A, IL18, TBX21, CASP2, TIGIT, CD74, CD80, TGFBI, LGALS3, ENTPD1, MAP4K2, CCL23, PDGFB, CD55, CTSS, C3, IL3, MASP1, CTNNB1, BST2, CXCL9, CD40, IKBKB, CEBPB, IL27, LILRA1, HLA-DRB1, TRAF5, HRAS, IRF7, ATG10, MR1, TICAM1, LTB4R2, IDO1, LILRB3, PLA2G2E, CDH5, ICAM1, CASP8, IL1R1, TLR1, GATA3, CFB, HLA-DQB1, CCL5, FCAR, NOD2, IFNAR2, IRF1, FCER1G, GBP5, CUL9, CCR2, ABCB1, CD3D, S100A8, IL6ST, RORC, MBL2, PSMD7, PLAAT4, PML, EBI3, PSMB10, APP, KLRC1, TNFSF11, CCL4, BCL10, TNFRSF9, CAMP, MASP2, TFRC, PLAUR, IL6R, MIF, PSMC2, PTPN22, PTPN6, ATM, PTPN2, UBE2L3, ZAP70, HAMP, LTF, CX3CL1, CLU, BCL6, CYBB, CD44, RUNX1, PRKCD, TNFRSF10C, TNFRSF17, TNFSF10, CD6, CXCL1, SMAD5, RTRAF, FAS, RAG1, TRAF3, CASP10, CXCR3, LTB4R, PAX5, FCGRT, PPARG, KLRC4, IL17F, ITLN2, STAT2, CSF2, IL13, IL1A, CLEC7A, CFP, SPP1, SELPLG, ICAM5, NCF4, BTLA, NT5E, DEFB4A, ITGAX, ICOSLG, SERPING1, CCR5, TNFSF12, ITGB2, ATG12, MCL1, KLRC3, GFI1, SMAD3, MYD88, IL1RAP, IL10, IKBKG, IRAK4, ARG2, CD209, CD160, CXCR2, TNFAIP6, PDCD2, EOMES, CCR6, TLR8, CD19, CLEC4A, PDCD1LG2, GPI, KLRC2, CD9, MARCO, XCL1, C1R, CD82, KIR3DL1, CXCL13, IL4, IRGM, CR1, FADD, CD81, C1S, GZMA, NFKBIA, RELA, CASP3, MME, SOCS3, CD46, ETS1, PDCD1, CCL7, TNFRSF13B, IL33R, LTBR, PDGFRB, LILRA3, C6, AICDA, SLAMF6, B3GAT1, IFNL2, CD1D, CFD, TNF, BID, IL18RAP, ITGAL, PSMB7, C2, SRC, CD22, EGR2, AHR, SOCS1, IL13RA1, IL21, TRAF4, CCR8, CEACAM1, CD59, CSF3R, PIGR, MAPK1, HLA-C, IL2RG, CXCR4, HLA-DRA, NFIL3, CD7, KLRG2, ABL1, CCND3, IL20, IL23R, AIRE, TNFRSF11A, ITGA5, TNFRSF4, KIT, TCF4, ELP1, LITAF, IKBKE, MAPK14, IFIT2, IL7, FOXP3, DEFB1, NLRP3, XBP1, FCER1A, CXCR1, PTK2, TLR9, NFKBIZ, CCL8, IRAK1, CARD9, THY1, GPR183, FYN, TNFRSF14, CD4, KLRF1, TAP1, C1QBP, CLEC4E, TCF7, CFI, NFATC2, TLR4, MAP4K1, ICOS, ITGA4, SELL, CD276, CXCL10, C9, PTGER4, IL32, NFKB1, C5, NFATC1, STAT6, IL17A, BATF, ARG1, CIITA, BCAP31, GBP1, ICAM4, MAF, NCR1, RELB, CD86, CHUK, CCL3, CLEC5A, TLR5, BST1, LCP2, JAK1, IFNA2, EGR1, TNFSF13B, FCGR2A, IL6, CCR10, IRF3, XCR1, TRAF2, LCK, EDNRB, PSMB9, BTK, IFNL1, PLA2G2A, MS4A1, BCL2, CD36, STAT1, IFI16, GP1BB, TAGAP, TLR7, CR2, IL12A, TIRAP

Column: 43587_2023_Article_421.pdf-6-Unnamed_0
Genes (5): HLA-C, MUC1, IGF2R, XBP1, MAPKAPK2

Column: 43587_2023_Article_421.pdf-6-ACE2
Genes (5): IFNB1, EOMES, THY1, CDH5, TNFSF15

Column: 43587_2023_421_MOESM5_ESM.xlsx-Source_data_FIg_2-Gene_ID
Genes (561): C1QA, IFI35, DEFB1, CXCR1, BST2, CDH5, IRF7, TRAF5, TNFSF10, CD34, DPP4, TAL1, ITGA6, RORC, CHUK, RTRAF, PECAM1, CD4, IRF4, PLAU, TNF, FCGR2B, HLA-DRA, CTSC, LY96, SMAD5, KIT, EGR2, LTF, CASP1, HAMP, IL9, IFIT2, IL6ST, SYK, BATF, HLA-DQB1, IL10RA, KLRC1, IRF3, C3, TICAM1, CSF3R, UBE2L3, STAT4, PLA2G2E, LEF1, CD276, KLRC4, MASP1, CASP10, IFI16, KLRG1, CXCR2, SOCS1, FKBP5, PDGFB, KIR3DL1, STAT5A, NCR1, RUNX1, C5, TNFRSF9, FCGR2A, IFNL1, PSMB10, IL17B, DUSP4, CCR2, IL17F, CASP8, IFNG, PRKCD, IL6R, CEACAM8, KLRK1, MAP4K2, BCAP31, ICAM3, NOS2, BATF3, MCL1, KIR3DL2, IL4R, FCER1A, ATM, IL6, ITGA4, ITLN1, SELL, LILRA1, TGFBI, MBP, IL5, TAP1, TCF4, C7, CISH, IL1RN, TIRAP, CD8A, C1QB, CXCR3, IL2RB, TLR7, FN1, IL2RG, CD6, JAK3, PTPN22, IL1A, IRF1, PDCD1, IL18, IL22RA2, LILRB4, AHR, IL18R1, TGFBR2, S1PR1, IKBKE, ITGB2, CXCR4, SELPLG, STAT1, CD164, CXCL13, CXCL1, MME, CLEC5A, C1R, CDKN1A, LTB4R, S100A8, CCR10, MIF, CRADD, KLRC2, CD83, CX3CR1, LAG3, JAK1, LTB4R2, PPBP, LTBR, ATG16L1, SELE, NFATC2, KLRF1, CLEC6A, MASP2, BCL3, TRAF3, IL3, RELA, IFNAR2, CAMP, CD86, IL16, ITLN2, PSMC2, TNFRSF13C, BCL6, MAP4K4, CD5, CCR6, CFH, GBP1, TAGAP, BTLA, ATG10, NT5E, CD7, ADGRE5, NCF4, PPARG, CCL19, CD80, IL12RB1, MSR1, HLA-B, CASP2, TNFRSF1B, CFD, IL12B, CCRL2, IRF5, VTN, LILRA5, PSMB9, EBI3, C9, GFI1, CCR8, CCL16, IL17A, SMAD3, GPR183, IL1RAP, B3GAT1, CTSG, IRAK1, AIRE, PDGFRB, CEACAM6, CLEC4A, SOCS3, MARCO, XBP1, MAF, ICAM5, NOTCH1, BCL10, SRC, TP53, FCAR, DEFB103A, TLR8, FCER1G, POU2F2, TRAF1, ITGAM, ILF3, SH2D1A, PLAUR, TRAF4, BCL2L11, CD79A, IFIH1, ATG5, CXCL9, IL1R2, RELB, CTNNB1, IL13, LIF, HLA-DQA1, CD48, PRDM1, PSMB8, CD247, PSMD7, STAT6, IRAK2, JAK2, CD44, TNFRSF11A, PTPN2, CD209, IL1R1, IKBKB, XCR1, TBX21, TNFAIP3, CX3CL1, ITGB1, KCNJ2, CCL22, IL10, ICAM2, DEFB4A, CFI, IL13RA1, EGR1, CFP, CD46, MAPKAPK2, CD59, CD53, LAMP3, CLEC7A, TLR1, CTSS, IRF8, NLRP3, CD99, IFNAR1, AICDA, IL26, CSF2, TBK1, MR1, VCAM1, CCL13, RAF1, LILRB5, MALT1, IRAK3, BST1, C8G, IFNB1, TNFSF11, HLA-DOB, PYCARD, BAX, CD22, HLA-DPA1, TGFB1, ITGA2B, IFNGR1, ABCB1, ADA, DEFB103B, PDCD1LG2, CD160, IL7, STAT5B, IKBKG, TNFRSF13B, MYD88, IFNL2, TAP2, CXCL11, MAPK14, KLRG2, KLRF2, HFE, C4BPA, GPI, CCL4, CSF1R, CD3D, CARD9, CASP3, CD70, CCR1, TNFSF4, ITGA5, TOLLIP, CD163, IKZF1, C1QBP, CLU, NFIL3, CCL24, SKI, CD74, CD1A, GZMK, ARG2, CD55, ICAM1, ZBTB16, IL2RA, IL2, KLRC3, CMKLR1, TNFRSF10C, CEBPB, FOXP3, LCP2, IRGM, TNFSF15, SLC2A1, CD14, IRAK4, CD3E, GBP5, CD244, IL12A, LAIR1, TNFSF12, TNFRSF17, IL19, IL7R, ITGAL, GATA3, PSMB7, ICOSLG, LILRA2, IGF2R, CIITA, IL18RAP, CD24, MAPK1, MRC1, NOD1, ITGAX, HLA-DPB1, IFNA2, CCL15, IL15, EOMES, CSF2RB, IL21R, ABL1, IL22, PML, ICOS, PAX5, CXCL10, TFRC, CCL18, IKZF3, CD27, PLAAT4, HLA-C, B2M, LILRB2, HLA-A, TNFSF8, CCND3, KLRD1, HRAS, IL20, NOTCH2, CCL2, PTK2, TAPBP, ELP1, CSF1, APP, TLR9, CR2, IL21, MUC1, CD2, FCGRT, POLR1G, IL33R, LILRA3, STAT3, PDCD2, MX1, SERPING1, CD82, LGALS3, CCL23, TLR3, PTAFR, CCL11, IL11RA, CD28, IL23R, LTA, CD274, SLAMF6, CD81, XCL1, S100A9, CR1, LILRB1, TRAF6, ZAP70, HLA-DRB3, THY1, C6, TNFRSF14, LILRA6, ATG7, ETS1, BCL2, CCL5, CCR5, IFITM1, CD9, SIGIRR, CCL26, CD36, GNLY, TIGIT, IKZF2, MS4A1, CD79B, NFKB2, CYBB, CD40, ARG1, PLA2G2A, IL32, C1S, TGFBR1, NFATC1, GP1BB, SLAMF1, CD96, CFB, CLEC4E, CXCL12, TYK2, TCF7, IL23A, TLR2, C8A, NOD2, IDO1, CXCL8, CCL8, ATG12, IL1B, HLA-DMB, CXCL2, PTPN6, ITGAE, C8B, HLA-DRB1, NCAM1, CCL7, CXCR6, HLA-DMA, TMPRSS2, C2, BID, TNFAIP6, LCK, NFATC3, FYN, LILRB3, MBL2, IL36R, CEACAM1, CD40LG, IL27, RAG1, ENTPD1, CD19, TNFRSF8, CUL9, SLAMF7, SPP1, PTGER4, TLR4, TLR5, LITAF, KLRB1, RAG2, CCL20, MAP4K1, TNFRSF4, BTK, HAVCR2, GZMA, CD1D, ICAM4, CD58, NFKB1, TRAF2, STAT2, GZMB, CCR7, PSMB5, ZEB1, PTGS2, CD8B, FADD, ARHGDIB, PRF1, BLNK, FAS, LILRA4, TNFSF13B, STING1, MAPK11, NFKBIA, KIR3DL3, EDNRB, NFKBIZ, IL4, ACE2, CCL3, PIGR
